Paper: PMC11541021
Gene lists read by software from the paper's tables and supplementary files (Rummagene). Names were converted to human gene symbols, whatever the organism studied; row order is not kept.

Column: ab-24-0181.nxml-Table_4-Gene_Name; ab-24-0181.nxml-Table_5-Gene
Genes (6): LEPR, PRG4, FASN, AKAP9, SPIDR, SIX4
